Paper: PMC8153912
Gene lists read by software from the paper's tables and supplementary files (Rummagene). Names were converted to human gene symbols, whatever the organism studied; row order is not kept.

Column: ao1c01266.nxml--datasets; ao1c01266.nxml--dataset
Caption: correlation coefficients (τ) are consistent with the Cohen’s weighted kappa, revealing a similar trend (**Table 4**)  Performance of the Categorical Classification via N-Shot LearningBACE1CCR5DRD2EGFRNR1H2
Genes (5): DRD2, EGFR, CCR5, BACE1, NR1H2
